Paper: PMC13669344 (part 3 of 11)
Gene lists read by software from the paper's tables and supplementary files (Rummagene). Names were converted to human gene symbols, whatever the organism studied; row order is not kept.

Column: 41467_2026_76814_MOESM2_ESM.xlsx-PTB_DGE_gene_lists__PTB_DGE-Unnamed_8
Genes (413): ACO1, ACO2, ACOT7, ACP2, ACTN1, ACVR1B, ADAM8, ADAMDEC1, ADGRE2, ADO, AGTRAP, AHCYL1, AIFM2, AK4, ALAS1, ALDOA, ANPEP, ANXA11, ANXA2, APOO, AQP9, ARF3, ARL8B, ARLN, ARPC2, ASAP1, ATF5, ATP13A3, ATP5F1B, ATP6AP2, ATP6V1A, B2M, B4GALT1, BCAT1, BCL2A1, BCL6, BGN, BHLHE41, BID, BMP1, BNIP3, BNIP3L, C1orf122, C1orf54, C5orf15, CA12, CA2, CALR, CALU, CAMP, CAPG, CAST, CCL1, CCL3, CCL3L3, CCL4L2, CCL5, CCL8, CCR1, CCR5, CD14, CD276, CD40, CD44, CD58, CD82, CD83, CDA, CDKN1A, CEBPB, CHI3L1, CHIT1, CHST15, CIAO2A, CILP, CLEC12A, CLEC4E, CLEC6A, CLIC1, CMTM3, CMTM6, CNBP, CNIH3, COX5B, COX7B, COX8A, COXFA4L3, CP, CSF1, CSF2RB, CSGALNACT2, CSTB, CTSB, CTSK, CTSS, CYBB, CYP27B1, DENND5A, DHRS7, DRAM1, DYNLL1, EGLN3, EGR2, EIF4EBP1, ELOB, EMP1, EMP3, ENO1, ENO2, ENTPD1, ERO1A, ETHE1, EVI2B, FADS1, FAM20C, FBP1, FCAR, FCGR2B, FCGR2C, FDX1, FERMT3, FGL2, FGR, FHAD1, FKBP5, FLNA, FLT1, FN1, FNDC3B, FOSL2, FPR3, FTH1, FURIN, FXYD2, G0S2, G6PD, GADD45G, GASK1B, GBE1, GBP5, GK, GM2A, GNA15, GNPTAB, GNS, GP1BA, GPI, GPR84, GPX4, GRAMD1A, GSN, GSTO1, GTF2F2, HCAR2, HCFC1R1, HCK, HCST, HDHD5, HEXB, HK2, HK3, HLA-A, HLA-B, HLA-C, HLX, HSD11B1, HSD3B7, HSPA6, HSPA9, ICAM1, IDO1, IFNAR1, IFNGR2, IGFBP6, IGSF6, IL10RA, IL17RA, IL18BP, IL1B, IL1RN, IL3RA, IL4I1, INHBA, INSIG1, ITGA5, ITGAM, ITGAX, ITGB2, JAG1, JAML, JUNB, KCNN4, KDM1B, KYNU, LACTB, LAP3, LDHA, LGALS2, LILRA3, LILRB2, LILRB4, LIMK1, LITAF, LOXL2, LPCAT2, LRP12, LST1, LYZ, MARCHF1, MATK, MBD2, MCTP1, MDM2, MFHAS1, MFSD12, MIF, MKKS, MMP12, MMP14, MMP9, MREG, MRPS6, MSANTD3, MSC, MT1E, MT1F, MT1G, MT1H, MT1HL1, MT1M, MT1X, MT2A, MTHFD2, MXI1, MYD88, MYO1E, MYO1F, MYOF, NCF1, NCF2, NDRG1, NDUFA1, NDUFA8, NDUFB5, NDUFB9, NDUFS3, NECAP2, NECTIN2, NEK6, NFE2L2, NIBAN1, NIBAN2, NINJ1, NR1H3, NRP1, NRROS, NUPR1, OSBPL8, P2RX7, P4HA1, P4HB, PACSIN2, PAPSS1, PARVB, PBDC1, PDCD1LG2, PDE4DIP, PDLIM4, PDPN, PEA15, PFKFB4, PFKP, PGAM4, PGBD5, PGD, PGK1, PHLDA3, PIGT, PIK3AP1, PIK3CB, PILRA, PIM1, PKD2, PKM, PLAUR, PLBD1, PLEK, PLEKHG3, PLEKHO2, PLK3, PLXNB2, POMP, PRDX1, PRKCD, PRNP, PRXL2A, PSMA6, PSMC1, PTGDS, PTPN12, PTPRE, PTPRJ, PYCARD, QPCT, RAB12, RAB13, RAB5IF, RALA, RALB, RASAL2, RBPJ, RDX, RHOA, RHOC, RHOQ, RIPK2, RNASEK, RNASET2, RNF19B, ROCK1, RPS27L, RRP1, RTN1, S100A10, S100A4, S100A6, SCARF1, SCIMP, SCO2, SERF2, SERPINE1, SERPING1, SFXN3, SH3BGRL3, SH3BP2, SH3BP5, SH3GLB1, SH3PXD2B, SIGLEC10, SIRPA, SLAMF7, SLAMF8, SLC16A3, SLC20A1, SLC28A3, SLC2A1, SLC2A3, SLC2A5, SLC30A1, SLC31A1, SLC39A11, SLC41A2, SLC43A3, SLC49A3, SLC6A6, SNX10, SOD2, SPECC1, SPHK1, SPI1, SPON2, SPP1, SPPL2A, SPTAN1, SQOR, SRC, SRGN, STEAP3, SULF2, SULT1C2, SUSD6, SYK, TBC1D9, TFEC, TICAM1, TLR1, TLR8, TMEM50A, TMEM51, TMSB10, TNC, TNFAIP2, TNFAIP6, TNFRSF14, TNFRSF9, TNFSF10, TNIP1, TNS3, TPI1, TPM4, TPMT, TRPV2, TSKU, TSPAN33, TUT7, TWF2, TXN, TYMP, UPP1, UQCRC1, VAC14, VDAC2, VEGFA, VIM, WARS1, YBX1, YPEL4, YWHAG, ZDHHC20, ZEB2, ZFYVE16, ZMIZ1, ZNF385A

Column: 41467_2026_76814_MOESM3_ESM.xlsx-A-PTB_scRNA_seq_signature_gen-Unnamed_2
Genes (2085): A2M, A4GALT, ABCA1, ABCA10, ABCA6, ABCA8, ABCA9, ABCB6, ABCC9, ABI2, ABI3BP, ABL1, ABL2, ABRAXAS1, ACAP3, ACKR3, ACO1, ACSS3, ACTA2, ACTG2, ACTN1, ACTN2, ACVR1, ACVR2A, ACVRL1, ADAM12, ADAM22, ADAM33, ADAM9, ADAMDEC1, ADAMTS1, ADAMTS10, ADAMTS12, ADAMTS13, ADAMTS14, ADAMTS15, ADAMTS16, ADAMTS17, ADAMTS2, ADAMTS3, ADAMTS4, ADAMTS5, ADAMTS7, ADAMTS8, ADAMTSL1, ADAMTSL2, ADARB1, ADCY6, ADD3, ADGRA2, ADGRA3, ADGRB2, ADGRB3, ADGRD1, ADGRG2, ADGRL1, ADH1A, ADH1B, ADH5, ADM, ADORA1, ADRA1A, ADRA2A, AEBP1, AFAP1, AGAP1, AGPAT1, AGTR1, AGTRAP, AHDC1, AHNAK2, AHR, AK4, AKAP12, AKR7A2, AKT3, ALDH18A1, ALDH1A1, ALDH1A2, ALDH1A3, ALDH1B1, ALDH1L2, ALKAL2, ALPK2, AMOTL1, AMOTL2, AMT, ANGPT1, ANGPTL1, ANGPTL2, ANGPTL4, ANK2, ANKDD1A, ANKH, ANKRD10, ANKRD13B, ANKRD16, ANKRD35, ANKRD50, ANO1, ANO10, ANO6, ANTXR1, ANTXR2, AOC3, AOX1, AP2A1, APBA2, APBB2, APCDD1, APOD, APOL1, APP, APPBP2, APPL2, AR, ARF4, ARHGAP1, ARHGAP10, ARHGAP20, ARHGAP21, ARHGAP24, ARHGAP28, ARHGAP42, ARHGEF10, ARHGEF17, ARHGEF25, ARHGEF40, ARID5B, ARL1, ARL10, ARL4D, ARMC9, ARMCX1, ARMCX2, ARMCX4, ARMH4, ARNT, ARSI, ARSJ, ASAP3, ASIC1, ASPA, ASPN, ATF3, ATL1, ATN1, ATP8B2, ATRN, AVEN, AVIL, AXIN2, AXL, AZI2, AZIN2, B3GALNT1, B3GALT2, B3GNT9, B4GALT1, B4GALT2, B4GALT6, BACE1, BACE2, BAG2, BAHCC1, BAMBI, BASP1, BBOF1, BBS10, BBS5, BCAR1, BCHE, BCL2L2, BCL6, BCL9, BDH2, BDKRB1, BDKRB2, BEND6, BEX3, BGN, BHLHE22, BHMT2, BICC1, BIVM, BLID, BMERB1, BMP1, BMP4, BMP5, BMP7, BMP8A, BMPER, BMPR1A, BNC2, BOC, BOD1, BRD3OS, BRSK1, BST1, BTBD19, C11orf24, C11orf96, C12orf57, C14orf132, C17orf58, C19orf44, C1QTNF1, C1QTNF2, C1QTNF3, C1QTNF6, C1QTNF7, C1R, C1RL, C1S, C1orf122, C1orf198, C1orf54, C3, C3orf80, C5orf15, C5orf46, C7, C8orf88, CA12, CA3, CAB39L, CACNA1C, CACNA1D, CACNA1G, CACNA2D1, CACNB2, CACNB3, CADM3, CADPS2, CALD1, CALHM2, CALHM5, CALU, CAMK1G, CAMK2D, CAMK2N1, CAMLG, CAMSAP2, CAND1, CAP2, CAPZB, CARHSP1, CASS4, CASTOR2, CATSPERT, CAVIN1, CAVIN3, CBLN3, CBLN4, CBR3, CBX3, CBX8, CC2D2A, CCBE1, CCDC102A, CCDC102B, CCDC171, CCDC28B, CCDC3, CCDC34, CCDC71L, CCDC8, CCDC80, CCDC89, CCL11, CCL19, CCL2, CCN1, CCN2, CCN4, CCN5, CCS, CD200, CD248, CD276, CD34, CD63, CD82, CD99, CDC14B, CDC42BPA, CDC42EP1, CDC42EP2, CDC42EP5, CDH11, CDH13, CDH2, CDH23, CDK14, CDK2AP1, CDK4, CDKN1C, CDKN2C, CDO1, CDON, CDR2, CDR2L, CEBPB, CEMIP, CENPP, CENPW, CEP126, CEP164, CEP290, CERCAM, CES1, CFAP36, CFAP69, CFAP96, CFB, CFD, CFH, CFI, CGREF1, CH25H, CHI3L2, CHIC2, CHL1, CHN1, CHPF, CHRD, CHRDL1, CHRDL2, CHST14, CHST3, CHSY1, CHSY3, CIB2, CILP, CILP2, CISD1, CKAP4, CLCF1, CLDN11, CLDN12, CLEC11A, CLIC4, CLIP2, CLIP3, CLMP, CLSTN1, CLSTN2, CLSTN3, CLTCL1, CLU, CMYA5, CNIH1, CNN1, CNN2, CNN3, CNOT12, CNP, CNPY4, CNRIP1, CNTN1, CNTN3, CNTNAP1, COL10A1, COL11A1, COL12A1, COL13A1, COL14A1, COL15A1, COL16A1, COL18A1, COL1A1, COL1A2, COL21A1, COL22A1, COL24A1, COL27A1, COL3A1, COL4A1, COL4A2, COL5A1, COL5A2, COL5A3, COL6A1, COL6A2, COL6A3, COL6A5, COL6A6, COL7A1, COL8A1, COL8A2, COLEC12, COMP, COPS8, COPZ2, CORIN, CORO2B, COX7A1, CPD, CPE, CPEB1, CPED1, CPLANE1, CPQ, CPS1, CPT1C, CPXM1, CPXM2, CRABP2, CREB3L1, CRISPLD1, CRISPLD2, CRTAP, CRY1, CRYAB, CRYBG3, CSAD, CSDC2, CSF1, CSF3, CSGALNACT1, CSMD2, CSRP1, CTDSP2, CTDSPL, CTHRC1, CTIF, CTSF, CTSK, CTSO, CTTN, CTTNBP2, CXCL1, CXCL12, CXCL13, CXCL14, CXCL5, CXCL6, CYBRD1, CYGB, CYP1B1, CYP26B1, CYP2U1, CYP39A1, CYP3A5, CYP7B1, CYS1, CYTH3, DAAM1, DAAM2, DAB2, DACT1, DACT3, DAPK3, DBN1, DCBLD1, DCBLD2, DCHS1, DCLK1, DCLK2, DCN, DCP1B, DCUN1D4, DDHD2, DDR2, DENND2A, DENND5A, DEPDC7, DEPP1, DEPTOR, DGKH, DIO2, DIP2C, DIXDC1, DKK3, DLG2, DLG4, DLG5, DMPK, DMWD, DNAJB4, DNAJB5, DNAJC12, DNAJC22, DNM1, DOCK1, DOCK4, DOCK7, DOK5, DOK6, DORIP1, DPEP1, DPT, DPY19L3, DPY19L4, DPYS, DPYSL2, DPYSL3, DPYSL4, DSE, DSEL, DST, DSTN, DTNA, DTWD1, DTX1, DTX3, DTX4, DUSP1, DUSP14, DVL3, DYNC2H1, DYNC2LI1, DYRK3, DZIP1, DZIP1L, EBF1, EBF4, ECHDC2, ECM1, ECM2, EDA, EDIL3, EDNRA, EEA1, EFEMP1, EFEMP2, EFNB1, EFNB3, EFS, EGFL6, EGFL8, EGLN3, EGR1, EGR3, EHBP1, EHD2, EIF5A2, ELN, ELOVL6, EMID1, EMILIN1, EML1, EMP1, ENAH, ENC1, ENG, ENOX1, ENPEP, ENPP2, ENTPD7, EOGT, EPB41L2, EPHA3, EPHB2, EPHB3, EPHB6, ERI3, ETAA1, EVA1B, EVC, EVC2, EXOC3L4, EXOC6B, EXT1, EXTL2, F10, F2R, F3, F5, FADS1, FADS2, FAIM2, FAM110B, FAM110C, FAM114A1, FAM13A, FAM13C, FAM151B, FAM168A, FAM171A1, FAM171A2, FAM171B, FAM180A, FAM20C, FAM216A, FAM228A, FAM229B, FAM3C, FAP, FAS, FAT1, FAT4, FBLIM1, FBLN1, FBLN2, FBLN5, FBLN7, FBN1, FBXL2, FBXL22, FBXL7, FBXO17, FBXO32, FDCSP, FERMT2, FEZ1, FGD1, FGF11, FGF13, FGF2, FGF7, FGF9, FGFR1, FGFR4, FHL1, FHL2, FHL3, FHOD3, FIBCD1, FIBIN, FIGN, FILIP1L, FJX1, FKBP10, FKBP14, FKBP7, FKBP9, FKTN, FLCN, FLNA, FLNC, FLRT2, FMO1, FMO2, FMO3, FMOD, FN1, FNDC1, FNDC3B, FNDC4, FNIP1, FNTB, FOLH1, FOS, FOSB, FOSL1, FOSL2, FOXF1, FOXF2, FOXK1, FOXO1, FOXO3, FOXRED2, FRA10AC1, FRAS1, FREM1, FRMD6, FRRS1, FRS2, FRZB, FSCN1, FST, FSTL1, FSTL3, FTH1, FTO, FUT4, FXYD1, FXYD6, FZD1, FZD2, FZD4, FZD7, G0S2, GABBR1, GABPB2, GABRE, GADD45A, GAL3ST4, GALNT1, GALNT15, GALNT16, GALNT17, GALNT2, GANAB, GAREM2, GARNL3, GAS1, GAS7, GASK1A, GASK1B, GATA5, GATA6, GBE1, GBP1, GDF10, GDF11, GEM, GFPT2, GFRA1, GGCT, GGT5, GHR, GINM1, GJA1, GJA5, GJB2, GJD3, GLB1L, GLG1, GLI1, GLI2, GLI3, GLIS2, GLIS3, GLMP, GLRB, GLT8D1, GLT8D2, GLUD1, GNA11, GNA12, GNAI1, GNB3, GNG12, GNPDA2, GNPNAT1, GOLIM4, GOLM1, GOLT1B, GOPC, GP1BB, GPC1, GPC2, GPC3, GPC6, GPR135, GPR137, GPR153, GPR161, GPR162, GPR173, GPR176, GPR68, GPRASP1, GPRASP2, GPRC5B, GPSM1, GPSM2, GPX3, GPX7, GPX8, GRAMD2B, GREB1, GREM1, GRIA1, GRIP2, GRK4, GSN, GSTM3, GSTT2B, GTF2H5, GTF3C1, GUCY1A1, GUCY1B1, GULP1, GXYLT2, GYG2, GYPC, H6PD, HAPLN3, HAS1, HAS2, HCFC1R1, HDGFL3, HDLBP, HECTD2, HEG1, HEPH, HES4, HEYL, HGF, HGSNAT, HHIPL1, HIC1, HIF1A, HIF3A, HILPDA, HIVEP2, HLTF, HLX, HMCN1, HMCN2, HMGCLL1, HOMER3, HOXA2, HOXA3, HOXA4, HOXA5, HOXA6, HOXB2, HOXB3, HOXB4, HOXB6, HOXB7, HOXC4, HOXC6, HPSE2, HRH1, HS2ST1, HS6ST1, HSD11B1, HSPA12A, HSPA1A, HSPA1B, HSPA2, HSPB1, HSPB2, HSPB6, HSPB8, HSPG2, HTR2A, HTR2B, HTRA1, HTRA3, ICMT, ID4, IER3, IER5L, IFITM2, IFITM3, IFT172, IFT22, IFT46, IFT52, IFT56, IFT81, IGDCC4, IGF1, IGF1R, IGF2BP2, IGFBP2, IGFBP3, IGFBP4, IGFBP5, IGFBP6, IGFBP7, IKBIP, IL11, IL15RA, IL17RC, IL17RD, IL1R1, IL1RAP, IL33, IL36R, IL6, IMPACT, IMPDH2, INAFM1, INHBA, INMT, INSYN1, INTU, IPMK, IRS1, IRS2, ISLR, ISM1, ITGA1, ITGA11, ITGA2, ITGA5, ITGA8, ITGAV, ITGB1, ITGB1BP1, ITGB5, ITGB8, ITGBL1, ITIH5, ITPRIPL2, ITSN1, JAG1, JAK2, JAM3, JCAD, JMJD8, JOSD2, JUN, JUNB, KALRN, KANK2, KANK4, KATNBL1, KAZN, KCND2, KCND3, KCNE4, KCNG2, KCNJ8, KCNK12, KCNK15, KCNMB4, KCNT2, KCTD10, KCTD11, KCTD15, KCTD16, KCTD3, KDELR1, KDELR2, KDELR3, KHDRBS3, KIAA1217, KIAA1586, KIAA1614, KIAA1755, KIF13A, KIF26B, KIF3C, KIF7, KIFAP3, KIRREL1, KIZ, KLF10, KLF4, KLF7, KLF9, KLHDC1, KLHL4, KRABD1, KREMEN1, KSR1, L3HYPDH, LACC1, LAMA1, LAMA2, LAMA4, LAMB1, LAMB2, LAMC1, LAPTM4A, LARGE1, LATS2, LAYN, LBH, LCLAT1, LCNL1, LDB1, LDOC1, LEPR, LGALS1, LGALS3BP, LGI2, LGR4, LHFPL6, LIMA1, LIMK2, LIN7A, LIPC, LIPG, LLGL1, LMCD1, LMNA, LMO4, LMOD1, LOX, LOXL1, LOXL2, LOXL4, LPAR1, LPIN3, LPP, LRCH2, LRFN3, LRFN5, LRIG1, LRIG3, LRP1, LRP11, LRP12, LRP3, LRP4, LRRC15, LRRC17, LRRC32, LRRC41, LRRC49, LRRC4C, LRRC8A, LRRN2, LRRN3, LRRN4CL, LSAMP, LSM11, LTBP1, LTBP2, LTBP3, LTBP4, LTBR, LUM, LURAP1, LURAP1L, LUZP1, LXN, LYPD3, LZTS1, LZTS2, MACF1, MAGED1, MAGED2, MAGEH1, MAGI2, MAL, MAMDC2, MAML2, MAMLD1, MAN1A1, MAN1C1, MAOB, MAP1A, MAP1B, MAP1LC3C, MAP3K12, MAP3K20, MAP4K4, MAP4K5, MAP7D3, MAPK10, MAPK12, MARCKS, MARK1, MARVELD1, MAST2, MATN2, MATN3, MBD5, MBNL2, MBOAT2, MC1R, MCC, MCHR1, MCOLN3, MDFI, MDGA1, MDK, ME3, MEDAG, MEGF6, MEGF8, MEIS1, MEIS2, MEIS3, MELTF, MEOX2, MEST, METAP1D, MEX3B, MEX3D, MFAP2, MFAP4, MFAP5, MFF, MFGE8, MGP, MIB1, MICALL2, MICU3, MID1, MID2, MIF, MIMS2, MINDY2, MINDY4, MLXIP, MMD, MME, MMP1, MMP11, MMP14, MMP16, MMP17, MMP19, MMP2, MMP23B, MMP3, MMP9, MN1, MNS1, MOCS1, MORC4, MORF4L2, MORN2, MOXD1, MPDZ, MPRIP, MPZL1, MRAS, MRC2, MRGPRF, MSANTD3, MSC, MSRB2, MSRB3, MSX2, MT1A, MT1F, MT1X, MT2A, MTA3, MTBP, MTCL2, MTHFD1L, MTMR11, MTMR2, MTSS1, MUSK, MXRA5, MXRA7, MXRA8, MYADM, MYC, MYH10, MYL3, MYL6B, MYL9, MYLK, MYO10, MYO16, MYOF, NAALAD2, NABP2, NADK2, NALCN, NAMPT, NAP1L3, NAP1L5, NAT14, NAV1, NAV3, NBL1, NCALD, NCAM2, NCKAP1, NCKAP5L, NCS1, NDN, NDRG1, NDRG2, NECTIN3, NEDD4, NEGR1, NEK6, NENF, NEO1, NETO1, NEXN, NF1, NFASC, NFATC4, NFIB, NFIC, NFIL3, NFIX, NFYB, NGFR, NHS, NHSL2, NICN1, NID1, NID2, NINL, NIPAL2, NKD2, NLE1, NLGN2, NLGN4X, NLGN4Y, NME2, NME4, NNMT, NOCT, NOTCH2, NOTCH3, NOVA1, NOX4, NPAS2, NPHP3, NPM3, NPNT, NPR2, NPTX2, NR2F1, NR2F2, NR4A1, NR4A3, NRBF2, NRCAM, NREP, NRIP1, NRK, NRP1, NRSN2, NRXN2, NSMF, NT5DC2, NT5DC3, NT5E, NTAN1, NTN1, NTNG1, NTRK2, NUAK1, NUMBL, NUP37, NXN, NYNRIN, OAF, OAT, OBSL1, OGN, OLFM2, OLFML1, OLFML2B, OLFML3, OMD, OSBPL5, OSBPL8, OSMR, OSR1, OSR2, OSTC, P3H1, P3H3, P3H4, P4HA1, P4HA2, P4HA3, PABPC4L, PABPC5, PALLD, PALM, PAM, PAMR1, PANX1, PAPLN, PAPPA, PAPSS2, PAQR7, PARD3, PARD3B, PARD6G, PARVA, PBX1, PBX3, PCBP3, PCBP4, PCDH15, PCDH18, PCDH7, PCDHB12, PCDHB14, PCDHB15, PCDHB16, PCDHB2, PCDHB3, PCDHB4, PCDHB5, PCDHB7, PCDHGA10, PCDHGA12, PCDHGA2, PCDHGA5, PCDHGA6, PCDHGA7, PCDHGA8, PCDHGB6, PCDHGB7, PCDHGC3, PCED1A, PCGF2, PCGF3, PCOLCE, PCSK5, PCSK6, PCYOX1, PDE10A, PDE1A, PDE3A, PDE5A, PDE7B, PDGFC, PDGFD, PDGFRA, PDGFRB, PDGFRL, PDIA5, PDLIM2, PDLIM3, PDLIM4, PDLIM5, PDLIM7, PDPN, PDZRN3, PEAK1, PEG3, PELO, PER2, PFKM, PFN2, PGAP1, PGBD1, PGF, PGM3, PGR, PGRMC1, PGRMC2, PHC1, PHC2, PHETA2, PHF13, PHLDA1, PHLDA3, PHLDB1, PHLDB2, PI15, PI16, PIAS3, PIEZO2, PIGT, PIGV, PIK3R1, PIK3R2, PINLYP, PIP4P2, PIWIL4, PJA1, PJVK, PKD1, PKD2, PKDCC, PKIG, PKNOX2, PLA2G2A, PLA2G4C, PLA2G5, PLA2R1, PLAC9, PLAGL1, PLAT, PLAU, PLBD2, PLCB4, PLCD3, PLCE1, PLD1, PLEKHA4, PLEKHA5, PLEKHA6, PLEKHF1, PLEKHG2, PLEKHH2, PLEKHH3, PLK2, PLK3, PLN, PLOD1, PLOD2, PLPP1, PLPP3, PLPP4, PLPP7, PLPPR2, PLPPR4, PLS3, PLSCR3, PLSCR4, PLTP, PLXDC2, PLXNA1, PLXNA4, PMEPA1, PML, PMP22, PNMA2, PNMA8B, PODN, PODNL1, POFUT2, POFUT4, POGLUT2, POGLUT3, POMGNT2, POPDC1, POSTN, PPFIA2, PPFIA4, PPFIBP1, PPIC, PPP1R12B, PPP1R13L, PPP1R14B, PPP1R1A, PPP1R3B, PPP1R3C, PPT2, PRAF2, PRCD, PRDM6, PRELID2, PRELP, PRG4, PRICKLE1, PRICKLE2, PRKAB2, PRKCA, PRKD1, PRKG1, PRKN, PRNP, PRR16, PRRC1, PRRG1, PRRG3, PRRT2, PRRX1, PRRX2, PRSS23, PRTFDC1, PSD, PSD3, PTCH1, PTEN, PTGDS, PTGER1, PTGER3, PTGES, PTGFR, PTGFRN, PTGIR, PTGIS, PTGR1, PTGS1, PTH1R, PTK7, PTMS, PTPDC1, PTPN14, PTPRD, PTPRG, PTPRN, PTPRS, PTPRU, PTS, PTTG1IP, PTX3, PWWP3A, PXDC1, PXDN, PXK, PXYLP1, PYCR1, PYGO1, PYROXD2, QPRT, QSER1, QSOX1, RAB11FIP5, RAB13, RAB23, RAB31, RAB32, RAB34, RAB3IL1, RAB9B, RAI2, RAMP1, RANBP3L, RARB, RARG, RARRES1, RARRES2, RASL12, RASSF8, RBFOX2, RBM43, RBMS1, RBMS3, RBP1, RBP5, RBPMS2, RCAN1, RCAN2, RCL1, RCN1, RCN3, RECK, RELB, RELN, RERG, REV3L, REXO2, RFLNA, RFTN2, RFX2, RFX8, RGMA, RGN, RGS11, RGS16, RGS17, RGS2, RGS22, RGS3, RGS4, RHBDF1, RHOBTB1, RHOBTB3, RHOC, RHOJ, RHOQ, RHOU, RILPL1, RIN2, RIPOR3, RND3, RNF122, RNF144A, RNF150, RNF180, RNF19B, RNF215, RNF217, RNF24, ROBO1, ROBO2, ROBO3, ROCK2, ROR1, ROR2, RPGRIP1L, RRAS, RRBP1, RSPO2, RSPO3, RSPO4, RTKN, RTL8B, RTL8C, RTN2, RTN4RL2, RUNX1, RUNX1T1, RUSC2, RXYLT1, RYR2, S100A13, S100A16, S1PR2, S1PR3, SALL2, SAMD11, SAMD4A, SAMD5, SARDH, SATB2, SBF2, SCARA3, SCARA5, SCARB2, SCARF2, SCD5, SCG2, SCG5, SCMH1, SCN1B, SCN7A, SCNN1D, SCT, SDC2, SDC3, SDK1, SEC14L2, SEC16B, SEC23A, SEC24D, SEC31A, SEC61A1, SELENOM, SELENOP, SEMA3A, SEMA3C, SEMA3D, SEMA4C, SEMA5A, SEMA6D, SEPTIN11, SEPTIN4, SEPTIN5, SEPTIN8, SERPINE1, SERPINE2, SERPINF1, SERPING1, SERPINH1, SESTD1, SETBP1, SETMAR, SEZ6L2, SF3A3, SFRP1, SFRP2, SFRP4, SGCA, SGCB, SGCD, SGCE, SGIP1, SGPL1, SH3BP4, SH3D19, SH3GL1, SH3GLB1, SH3PXD2A, SH3PXD2B, SH3RF3, SHC1, SHC2, SHF, SHISA4, SIGMAR1, SIK2, SIPA1L2, SIX5, SKI, SLC10A3, SLC12A4, SLC12A8, SLC16A1, SLC16A12, SLC16A2, SLC16A4, SLC19A2, SLC22A17, SLC24A3, SLC25A12, SLC25A27, SLC29A4, SLC2A10, SLC30A1, SLC30A4, SLC35B2, SLC35B3, SLC35D1, SLC35G2, SLC37A3, SLC38A2, SLC38A5, SLC38A6, SLC39A1, SLC39A13, SLC39A14, SLC39A6, SLC39A7, SLC40A1, SLC43A1, SLC43A2, SLC43A3, SLC44A1, SLC4A3, SLC6A8, SLC7A2, SLC9A9, SLC9B2, SLC9D1, SLCO3A1, SLFN11, SLFN12, SLIT2, SLIT3, SMAD3, SMAD5, SMARCA1, SMARCD3, SMG6, SMIM10, SMIM3, SMIM41, SMO, SMOC2, SMPD1, SMPDL3A, SMTN, SMTNL2, SNAI2, SNAPC1, SNCAIP, SNED1, SNX21, SNX33, SNX7, SNX9, SOBP, SOCS5, SOD2, SOD3, SORBS3, SORCS2, SOX4, SPACA6, SPARC, SPARCL1, SPART, SPATA20, SPATA6, SPATA7, SPATS2L, SPECC1L, SPHK1, SPIN1, SPOCD1, SPOCK1, SPON1, SPON2, SPRED1, SPRED2, SPRED3, SPRY1, SPSB1, SPTBN1, SPTBN4, SRF, SRGAP1, SRPX, SRPX2, SSBP2, SSC5D, SSH1, SSPN, ST3GAL3, ST3GAL4, ST6GALNAC5, ST6GALNAC6, STAT2, STBD1, STEAP1, STEAP2, STK36, STMN3, STMP1, STON1, STON2, STRA6, STT3A, STX2, STXBP4, STXBP5, SUGCT, SULF1, SULF2, SURF4, SV2A, SVEP1, SVIL, SYDE1, SYNC, SYNDIG1, SYNGAP1, SYNGR1, SYNJ2, SYNPO, SYNPO2, SYT7, SYTL2, SYTL4, TAFA5, TAGLN, TANC1, TAS2R4, TASOR2, TASP1, TAX1BP3, TBC1D16, TBC1D19, TBC1D8B, TBX2, TBX3, TBX4, TBX5, TCAF1, TCEA2, TCEAL1, TCEAL3, TCEAL4, TCEAL7, TCEAL8, TCEAL9, TCF12, TCF21, TCF4, TCTN1, TCTN3, TDO2, TDRP, TEAD1, TEAD2, TEAD3, TEAD4, TENM3, TENM4, TENT5A, TET1, TFG, TFPI2, TGFB1I1, TGFB3, TGFBR1, TGFBR3, TGM2, THBS1, THBS2, THBS3, THNSL2, THSD4, THY1, TIMP1, TIMP2, TIMP3, TIPE3, TLCD5, TLN2, TM2D2, TM6SF2, TM9SF3, TMEFF1, TMEM108, TMEM119, TMEM121, TMEM130, TMEM132A, TMEM14C, TMEM150C, TMEM158, TMEM167A, TMEM176A, TMEM176B, TMEM185A, TMEM185B, TMEM200A, TMEM200B, TMEM200C, TMEM201, TMEM204, TMEM230, TMEM231, TMEM237, TMEM240, TMEM263, TMEM266, TMEM35B, TMEM39A, TMEM43, TMEM45A, TMEM47, TMEM65, TMEM67, TMEM74B, TMEM9, TMEM98, TMSB15B, TMT1A, TMTC3, TNC, TNFAIP6, TNFRSF11B, TNFRSF12A, TNFRSF1A, TNFRSF21, TNFRSF6B, TNFRSF8, TNFSF13B, TNFSF14, TNFSF4, TNK1, TNS1, TNS2, TNXB, TP53BP1, TPBG, TPM1, TPM2, TPM4, TPST1, TRAF3IP2, TRAM1L1, TRAM2, TRANK1, TRIL, TRIM17, TRIM32, TRIM47, TRIM6, TRIM61, TRIM9, TRIO, TRIP10, TRIP6, TRIQK, TRMT5, TRO, TRPC1, TRPS1, TSC22D1, TSC22D2, TSHZ1, TSHZ2, TSHZ3, TSKU, TSLIG3A, TSPAN11, TSPAN2, TSPAN4, TSPAN5, TSPAN6, TSPAN8, TSPAN9, TSPYL2, TTC23, TTC28, TTC3, TTC8, TTLL1, TTLL3, TUB, TUBA1A, TUBA1B, TUBA1C, TUBB, TUBB2A, TUBB6, TUBG2, TULP3, TUSC1, TUSC3, TVP23A, TWIST1, TWIST2, TWSG1, TXNRD3, TYRO3, UACA, UAP1, UBD, UBE2E2, UBE2E3, UBE2Q2, UBTD2, UCHL1, UCK2, UGCG, UGDH, UGGT2, UNC5B, UNC5C, URB1, USP11, USP35, USP53, VANGL1, VANGL2, VASH2, VASN, VAT1, VAV2, VCAM1, VCAN, VCL, VDAC1, VDR, VEGFA, VEGFB, VEGFC, VEGFD, VGLL3, VGLL4, VIM, VKORC1, VLDLR, VMP1, VSTM4, WASF1, WASF3, WASL, WBP1L, WDR19, WDR35, WDR41, WDR86, WDR90, WEE1, WIPI1, WLS, WNT11, WNT2, WNT5A, WT1, WTIP, WWTR1, XPNPEP2, XXYLT1, XYLB, XYLT1, XYLT2, YAP1, YBX3, YIF1A, YIPF2, YIPF5, YPEL4, ZBED1, ZBTB10, ZBTB20, ZBTB47, ZC2HC1A, ZC3HAV1L, ZCCHC14, ZCCHC18, ZCCHC24, ZCWPW2, ZDHHC1, ZDHHC15, ZDHHC9, ZEB1, ZEB2, ZFHX3, ZFHX4, ZFP36L1, ZFPM2, ZFYVE9, ZHX2, ZHX3, ZKSCAN7, ZMAT3, ZMPSTE24, ZNF135, ZNF177, ZNF214, ZNF25, ZNF251, ZNF275, ZNF283, ZNF300, ZNF358, ZNF362, ZNF365, ZNF423, ZNF436, ZNF454, ZNF469, ZNF503, ZNF519, ZNF521, ZNF532, ZNF568, ZNF587B, ZNF599, ZNF618, ZNF660, ZNF662, ZNF667, ZNF677, ZNF697, ZNF70, ZNF703, ZNF704, ZNF727, ZNF783, ZNF793, ZNF8, ZNF83, ZNF853, ZSCAN18, ZYX

Column: 41467_2026_76814_MOESM3_ESM.xlsx-A-PTB_scRNA_seq_signature_gen-Unnamed_4
Genes (613): AACS, ABHD14A, ACADVL, ACBD3, ACSS1, ADGRG5, ADM2, AFF2, AGA, AKAP19, ALDH18A1, ALDH1L2, ALG14, ALG2, ALG3, ALG5, ALG9, AMPD1, ANKDD1A, ANKRD16, ANKRD28, ANKRD37, ARF4, ARFGAP3, ARFGEF2, ARID3A, ARMCX3, ARPC5L, ARSA, ASPHD2, ASTN2, ATF4, ATF5, ATG4A, ATP2A3, ATP8B2, ATXN1, AVEN, B3GALNT2, B4GALT2, B4GALT3, B9D1, BCL2L11, BEND4, BET1, BET1L, BEX5, BHLHE41, BICD1, BIK, BLM, BLNK, BMI1, BMP6, BMP8A, BMP8B, BRCA2, BSCL2, BTG2, C11orf24, C17orf107, C1GALT1C1, CALML4, CALU, CASP10, CASP3, CBX4, CCDC110, CCDC117, CCDC134, CCDC163, CCDC167, CCDC32, CCNC, CCND2, CCNE1, CCNE2, CCPG1, CCR10, CCR2, CD180, CD19, CD27, CD38, CD79A, CD79B, CDC6, CDK14, CDK5RAP3, CDKN2A, CDKN2C, CDNF, CDRT4, CDV3, CENPM, CEP128, CEP97, CERCAM, CFAP54, CHAC1, CHAC2, CHDH, CHODL, CHPF, CHPF2, CHST15, CHST2, CISD2, CKAP4, CLCC1, CLIC4, CLMB, CLPTM1L, CNKSR1, CNPY2, COBLL1, COCH, COL24A1, COL9A3, COMMD3, COMTD1, COPE, COX18, CPEB4, CPNE5, CPTP, CRACR2B, CREB3L2, CRELD2, CSNK1E, CTH, CUTA, CYBA, CYP2E1, CYSLTR1, DAD1, DAP, DCC, DCPS, DDOST, DENND2C, DENND5B, DERL1, DERL2, DERL3, DHRS9, DIPK1A, DNAJB11, DNAJB9, DNAJC1, DNAJC3, DNAJC4, DPEP1, DPM3, DQX1, DSN1, DUSP22, DUSP26, DUSP5, DXO, E2F5, EAF2, EBAG9, EDEM1, EDEM2, EDEM3, EHMT1, EIF2AK3, EIF2AK4, EIF2S2, EIF5, ELL2, EML5, EML6, ENTPD4, ERGIC2, ERGIC3, ERLEC1, ERN1, ERO1B, ESR1, EYA2, FA2H, FAABTP, FAM149A, FAM174A, FAM3C, FANCA, FANCG, FASTK, FBH1, FBXL16, FBXL6, FBXO16, FBXO46, FBXW7, FCRL5, FICD, FKBP11, FKBP14, FNDC3A, FNDC3B, FOXO3, FOXRED1, FTSJ1, FUCA2, FUT8, FXN, FZD3, GAB1, GABRR2, GADD45A, GALNT2, GAS6, GEMIN7, GFPT1, GGH, GIPR, GLCCI1, GLDC, GLRX, GMDS, GMPPA, GMPPB, GNB3, GNG7, GNL3, GOLGA3, GOLPH3L, GOLT1B, GORASP2, GPLD1, GPR15, GPR55, GPT2, GTF2A1, GTSF1, GYPC, HARBI1, HAX1, HDAC9, HDLBP, HERPUD1, HID1, HIPK2, HM13, HMBS, HMCES, HOOK1, HOXC4, HSD17B8, HSH2D, HSP90B1, HSPA13, HSPA5, HTR1D, HTR4, HYOU1, ICAM2, ICAM3, IDE, IDH2, IFI27L1, IFNAR2, IFNLR1, IKBIP, IL5RA, IQCB1, IRF4, IRS1, ISG20, ISL2, ITGA6, ITGA8, ITM2C, JCHAIN, JMY, JSRP1, JTB, KCNA2, KCNA3, KCNJ11, KCNK12, KCNK6, KCNMB3, KCNN3, KDELR1, KDELR2, KDELR3, KDM5D, KHK, KIF19, KISS1R, KLF13, KLHL14, KLHL6, KLK1, KNTC1, KRT10, KRTCAP2, LAMP5, LARP1B, LAX1, LCN8, LIME1, LIN7B, LMAN1, LMAN2, LNP1, LRGUK, LRP2BP, LRRC59, LRRK1, LRRN1, LTK, LY9, LY96, LYSMD3, MAGED1, MAGEH1, MAN1A1, MAN1A2, MANEA, MANF, MAPKAPK2, MBNL2, MBTPS1, MC4R, MCEE, MDM2, MEF2B, MEF2C, MEF2D, MEI1, MGAT2, MGAT3, MINAR1, MIXL1, MLKL, MMACHC, MOGS, MPV17L2, MSI2, MTDH, MTFR1, MYBL2, MYDGF, MYEOV, MYL2, MYO1D, MZB1, NANS, NAXE, NDUFB11, NEB, NEU1, NEU3, NFXL1, NGLY1, NME1, NT5DC2, NUCB2, NUGGC, NUS1, NXPE3, ODC1, OR6A2, ORAI2, OS9, OSBP2, OSBPL3, OST4, OSTC, OXCT2, P2RX1, PAEP, PAIP2B, PDIA4, PDIA5, PDIA6, PDIK1L, PDK1, PECAM1, PGM3, PGRMC2, PHGDH, PIF1, PIGK, PIK3CG, PIM2, PLCG2, PLEKHN1, PLPP5, PMM2, PNMA6A, PNOC, POLN, POLQ, POU2AF1, POU2F2, PPAT, PPCDC, PPFIA3, PPIB, PQBP1, PRADC1, PRDM1, PRDM15, PRDX2, PRDX4, PREB, PRMT2IP, PRR5, PRRC1, PRSS16, PSAT1, PSPH, PTP4A3, PUS7L, PYCR1, PYCR3, QPCT, QPCTL, QPRT, QTRT1, R3HCC1, RAB26, RAB2B, RAB30, RAB39B, RAB40B, RAB8A, RABAC1, RAD17, RALGPS2, RASGRP3, RASSF6, RBMXL2, RCE1, RECQL5, RHBDD1, RNF207, RPN1, RPN2, RRBP1, RWDD2A, SAR1B, SCAMP5, SCART1, SCFD1, SCYL1, SDC1, SDF2L1, SEC11C, SEC13, SEC14L1, SEC23B, SEC24A, SEC24D, SEC61A1, SEC61B, SEC61G, SEC62, SEL1L, SEL1L3, SELENOK, SELENOM, SELENOS, SEMA4A, SERP1, SERPINI1, SFXN4, SHMT2, SIL1, SIX5, SLAMF7, SLC15A2, SLC16A14, SLC17A9, SLC1A4, SLC1A5, SLC23A1, SLC25A42, SLC2A11, SLC2A5, SLC33A1, SLC35B1, SLC35F2, SLC38A10, SLC38A5, SLC39A7, SLC44A1, SLC50A1, SLC52A2, SLC7A1, SLC7A5, SLCO5A1, SLFN13, SMOX, SMPDL3B, SND1, SPAG4, SPATC1L, SPATS2, SPCS1, SPCS3, SPMIP4, SPTBN2, SRBD1, SRM, SRP54, SRP72, SRPRA, SRPRB, SSPN, SSR1, SSR2, SSR3, SSR4, ST6GAL1, ST6GALNAC4, STARD5, STT3A, SUB1, SWT1, SYTL1, SYVN1, TAF4B, TAS1R3, TBC1D9, TBCEL, TBL2, TCF3, TECR, TENT5C, TIFA, TIMCC, TIMD4, TIMM17A, TLCD4, TLR9, TM9SF1, TMED10, TMED2, TMED9, TMEM117, TMEM156, TMEM184B, TMEM198, TMEM208, TMEM214, TMEM238, TMEM256, TMEM258, TMEM263, TMEM39A, TMEM45A, TMEM59, TNFRSF17, TOP6BL, TOR3A, TP53INP1, TP73, TPD52, TPST2, TRAM1, TRAM2, TRIB1, TRIM69, TRPT1, TRPV3, TSHR, TSLIG3A, TVP23C, TXLNB, TXNDC11, TXNDC15, TXNDC5, UAP1, UBA5, UBE2G1, UBE2J1, UBE2QL1, UCHL1, UFM1, UFSP1, USO1, USP48, VN1R1, VOPP1, WDR45, WFS1, WIPI1, WNT10A, WNT10B, WNT5B, XBP1, XRCC4, XRN1, XRRA1, YIPF2, YIPF5, ZBP1, ZBTB38, ZDBF2, ZFP69B, ZNF215, ZNF275, ZNF296, ZNF580, ZNF593, ZNF706, ZYG11A

Column: 41467_2026_76814_MOESM3_ESM.xlsx-A-PTB_scRNA_seq_signature_gen-Unnamed_6
Genes (774): ABCB4, ACAP1, ACBD3, ADAM19, ADAM28, ADAM8, ADAMTS6, ADD2, ADGRG5, AFF3, AGAP2, AGGF1, AGMAT, AIM2, AKNA, ALDH9A1, ALKBH5, ALOX5, AMFR, AMN1, AMPD3, ANAPC15, ANAPC16, ANGPTL6, ANKRD13A, ANKRD33B, ANKRD44, ANO9, ANXA2R, ANXA6, AP1G2, AP1S3, APBB1IP, APOBEC3C, APOBEC3D, APOBEC3F, APOBEC3G, APPBP2, ARFIP1, ARGLU1, ARHGAP15, ARHGAP17, ARHGAP24, ARHGAP25, ARHGAP30, ARHGAP4, ARHGAP45, ARHGAP9, ARHGDIB, ARHGEF1, ARHGEF18, ARID5B, ATF7IP, ATF7IP2, ATM, ATP2A3, ATP2B1, ATP6V1G1, ATRNL1, ATRX, BACH2, BANK1, BASP1, BCAS4, BCL11A, BCL2, BCL2L13, BEND4, BET1, BIN1, BIRC3, BLK, BLNK, BMP2K, BOD1L1, BTG1, BTK, BTLA, C12orf42, C16orf54, CAMK1D, CARD11, CARMIL2, CBFA2T3, CBLN3, CBX7, CCDC50, CCDC88B, CCDC88C, CCDC91, CCNI, CCR6, CCR7, CCSER1, CCT8, CD164, CD180, CD19, CD1C, CD22, CD24, CD27, CD2AP, CD37, CD40, CD47, CD48, CD52, CD53, CD69, CD70, CD72, CD74, CD79A, CD79B, CD82, CD83, CDC40, CDC42SE1, CDC42SE2, CDCA7L, CDK14, CDK5R1, CDK9, CDKN2D, CELF2, CENPM, CENPT, CEPT1, CERS4, CFAP298, CHD2, CHD7, CHLSN, CHMP7, CHST15, CIITA, CIRBP, CLCF1, CLEC17A, CLEC2D, CLNK, CLU, CMTM6, CNKSR2, CNN2, CNPY3, CNR1, CNR2, CNTRL, COBLL1, COCH, COL19A1, COL4A3, COL9A2, COL9A3, CORO1A, COTL1, COX14, CPNE5, CR1, CR2, CRBN, CRIP3, CRLF3, CRYBG1, CSK, CTC1, CUL5, CWC15, CXCL13, CXCR4, CXCR5, CXXC5, CXorf65, CYB561A3, CYBA, CYBC1, CYFIP2, CYSLTR1, CYTH1, CYTIP, DAPP1, DAXX, DBNL, DCK, DDX17, DEF6, DENND11, DENND1C, DENND3, DENND4A, DENND4B, DENND5B, DGKA, DGKD, DHPS, DLGAP4, DNAH8, DNM1L, DOCK10, DOCK11, DOCK2, DOCK8, DOK3, DOK7, DPF3, DRAM2, DTX1, DTX3L, DUS2, DYM, DYNC1I2, E2F5, EAF2, EBF1, EEF1B2, EEF1G, EEF2, EFCAB13, EFR3A, EHD1, EHD3, EIF3B, EIF3M, ELK4, ELL3, ELOVL5, EMB, EML4, EML6, EPB41, EPHB6, ESPNL, ETS1, EVI2B, EVL, EXOC4, EZR, FADS3, FAM107B, FAM117A, FAM117B, FAM120A, FAM120AOS, FAM13B, FAM169A, FAM177B, FAM216A, FAM78A, FANCD2, FANCF, FBL, FBXO41, FBXO7, FCER2, FCHO1, FCHSD1, FCHSD2, FCMR, FCRL1, FCRL2, FCRL3, FCRL4, FCRL5, FCRLA, FDCSP, FGD2, FGD3, FIBP, FLOT2, FMNL1, FMNL3, FNBP1, FXYD5, GAPT, GATAD1, GDF7, GGA2, GMFG, GMIP, GNB5, GNG7, GPBP1L1, GPR174, GPR18, GPR183, GPRASP1, GPSM3, GRK2, GRK3, GRK6, GTF2A1, GTF2I, GUCD1, HAGHL, HBB, HCLS1, HDAC1, HDAC2, HDAC9, HECTD3, HHEX, HIP1R, HNRNPA2B1, HNRNPL, HNRNPUL2, HSH2D, HVCN1, ICAM3, IER5, IFI16, IFNAR1, IKZF1, IKZF3, IL16, IL2RG, IL7, INKA1, INPP5D, INPP5F, INPPL1, IQSEC1, IRAK1, IRF3, IRF8, ISG20, ITGA4, ITGB7, ITPR1, ITSN2, JADE2, JADE3, JAK1, JAK3, JAZF1, KBTBD8, KCNH8, KCNIP2, KCNN4, KCNQ5, KDM2B, KDM4C, KDM5D, KHDRBS2, KIF21B, KLF12, KLF2, KLHL14, KLHL6, KMT2E, KPNA4, KTN1, L3MBTL3, LAMTOR4, LAPTM5, LARGE2, LAT2, LBH, LCN10, LCN8, LCP1, LENG8, LIMD2, LNPEP, LPAR5, LPIN1, LPXN, LRCH3, LRCH4, LRWD1, LSM7, LSP1, LTA, LTB, LUC7L3, LY86, LY9, LYL1, LYN, LYSMD2, MALT1, MAP3K1, MAP4K1, MAP4K2, MAP4K4, MARCKSL1, MARF1, MAST3, MBD4, MBNL3, MCM5, MCOLN2, MDGA1, MDM4, MED21, MEF2C, METTL21A, MGAT2, MGAT5, MICAL3, MIOS, MOB3A, MORC3, MPEG1, MRNIP, MS4A1, MT-CO2, MT-CO3, MT-CYB, MT-ND1, MT-ND2, MT-ND3, MT-ND4, MT-ND4L, MT-ND5, MT-ND6, MTERF4, MTMR8, MTO1, MTX3, MYBL2, MYCBP2, MYO1G, NBAS, NBN, NCKAP1L, NCLN, NCOA3, NCR3, NDE1, NDUFB11, NDUFV2, NEK6, NEK8, NETO1, NFATC1, NFATC2, NFKB2, NIBAN3, NIN, NIPSNAP3B, NLRC3, NLRC5, NLRP1, NOP53, NRBP1, NUP210, NUP88, OAS2, OAZ1, OGA, OGFOD3, OR2G6, OR2T11, OR52N4, ORAI2, OSBP, OSBPL10, OSBPL11, OST4, P2RX5, P2RY10, P2RY8, PA2G4, PACS1, PAOX, PARP1, PARP15, PARVG, PASK, PATL2, PAWR, PAX5, PCED1B, PCF11, PDCD4, PDCD6IP, PDE4B, PDE7A, PDHA1, PFDN2, PFN1, PGGHG, PHACTR1, PHF1, PHF6, PIK3AP1, PIK3C2B, PIK3CD, PIK3IP1, PILRB, PITPNM1, PKIG, PLAC8, PLCG2, PLD4, PLEKHA2, PLEKHF2, PLEKHG1, PLEKHO1, PLPP5, PMAIP1, PNISR, PNOC, PNRC1, POGK, POLD4, POU2AF1, POU2F2, PPIA, PPM1K, PPP1R16B, PPP1R18, PPP1R3E, PPP1R9B, PPP3CC, PPP4C, PPP6R1, PPP6R3, PRAG1, PRCD, PRDM2, PRKCB, PRKD2, PRR7, PSD4, PSIP1, PSMB9, PTK2B, PTPN6, PTPN7, PTPRC, PTTG2, PXK, QRSL1, QSER1, QSOX2, RAB11B, RAB11FIP4, RAB30, RAB37, RABEP2, RABGAP1L, RAC2, RACK1, RAD51B, RALGPS2, RAPGEF1, RASAL3, RASGRP2, RASGRP3, RASSF2, RASSF5, RBM38, RCAN3, RCSD1, REL, RELT, RESF1, RETREG2, RFX5, RFXANK, RGS14, RGS19, RHBDF2, RHOF, RHOH, RIC3, RIOK3, RIPOR2, RNF19A, RNF40, RNF44, RRAS2, RSRP1, RUBCNL, RUNX3, S1PR4, SASH3, SBF1, SCAF11, SCIMP, SCML4, SCN3A, SCRN1, SEC62, SEL1L3, SELL, SEMA4D, SEMA7A, SEPHS2, SEPTIN1, SEPTIN6, SEPTIN9, SERPINB9, SESN3, SETBP1, SETX, SF3B5, SFI1, SGPP1, SH2B2, SH3BP5L, SHISA8, SHISAL2A, SIDT1, SIGLEC14, SIN3A, SIPA1, SIPA1L3, SIT1, SLAMF1, SLAMF6, SLC14A1, SLC16A7, SLC25A16, SLC2A1, SLC2A11, SLC38A1, SLC38A11, SLC44A2, SLC6A16, SLC9A7, SMAD3, SMAP2, SMARCD2, SMC6, SMCHD1, SMIM14, SNAI3, SNX22, SNX8, SP100, SP110, SP140, SP140L, SP4, SPIB, SPINK2, SPPL2B, SRP9, SSH2, ST14, ST6GAL1, STAMBPL1, STAP1, STAT6, STK17A, STK17B, STK26, STK4, STK40, STRBP, STX7, SUSD3, SWAP70, SYK, SYNE3, SYNGR2, SYNGR3, SYNRG, SYPL1, SYTL1, SYVN1, SZRD1, TAF4B, TAF7, TAGAP, TAGLN2, TAP1, TAPBP, TBC1D1, TBC1D10C, TBC1D22A, TBL1XR1, TCF3, TCF4, TCF7, TCL1A, TEP1, TERF2, TEX9, TFEB, TLK1, TLR10, TLR6, TLR9, TMC6, TMC8, TMED4, TMED8, TMEM109, TMEM131L, TMEM154, TMEM156, TMSB4X, TNFAIP8, TNFRSF10A, TNFRSF13B, TNFRSF13C, TNK2, TNR, TNRC6B, TOMM5, TOMM7, TPD52, TRAF3, TRAF3IP3, TRAF5, TRANK1, TREML2, TRIM22, TRIM38, TSC22D3, TSPAN33, TSR3, TTC14, TTC21A, TTC9, TTN, TUBA4A, TUT4, TXNIP, UBA52, UBA7, UBE2L3, UBE3A, UCP2, UGT8, UHMK1, UHRF2, UNC119, USP24, USP6NL, UTS2B, VAMP1, VASP, VAV1, VAV2, VAV3, VPREB3, VPS13B, VPS13C, VPS45, WAS, WASHC4, WDFY4, WIPF1, XKR6, YWHAZ, ZBTB18, ZBTB32, ZC3H12D, ZCCHC18, ZCCHC3, ZCCHC7, ZDHHC14, ZDHHC21, ZFP36L1, ZFP36L2, ZFP82, ZHX2, ZNF101, ZNF106, ZNF107, ZNF318, ZNF549, ZNF581, ZNF791, ZNF821, ZNF827, ZNF860, ZYG11A
